Paper: PMC7161305
Source: Rummagene, which extracts columns of genes from supplementary tables. Genes are given as human symbols even where the study used another organism, and not in the table's order.

Column: 12885_2020_6784_MOESM1_ESM.xlsx-Table_5-_rSVM-RFE-DEGs_that_improved_classification_efficiency_for_RSCC_and_LSCC_identified_using_the_mSVM-RFE_method_and_a_10_fold_cross-validation
Caption: data for 499 solid tumor and normal tissue was downloaded via Firebrowse in July 20**1**  Additional file 1. An excel file containing all supplementary tables highlighted with the manuscript as individual sheets
Genes (381): FGFRL1 CEACAM7 PCNX2 PERM1 IRX5 RAB36 MAN1A1 KDELR3 SUGCT GCNT2 FANCI LRRC8E MEP1B LRRC46 GSTA1 VWA5A ARHGAP20 PPARGC1A TMEM100 PUS7 RAD54B GRAMD1A DUSP14 LDLRAD3 FJX1 SIAE SLC4A4 GALNT6 NAT2 TEX11 WDR90 PDE9A ENC1 DGAT2 PKIB CPT2 DNAH2 SULT1B1 BRCA2 MOGAT2 ZNF280C RNF43 FAM89A NR1H4 NKD2 IMPDH1 DKC1 SHH CEMIP RUMY2 REEP6 NXPE4 HAGHL CGREF1 IQGAP3 POLR3G FABP1 RMDN2 ACAT1 SLC9A2 FANCA PRR19 SLC26A2 EPHX2 EPHA5 IFT56 TBX15 TOP1MT ITPRID1 LRP8 HES6 KCTD14 ATAD2 CAD TGFBI EPHX4 GDF15 ACBD7 CDC25B FOXD2 LBX2 ARSJ PRSS22 SCUBE2 PRELID3A CXCL1 CARD14 TYRO3 ADGRL3 MMP11 ETV4 PACC1 MYO1D OSBPL3 PRC1 UGT2A3 EDIL3 CLBA1 SULT1A2 NR3C2 ANO10 TIMP1 MTHFD1L E2F7 MND1 HAPLN1 RDH5 TMEM171 TMEM236 METTL1 UGT1A10 FXYD5 CIP2A SKA3 ANLN KRT15 COL7A1 NEBL HJURP PSMC3IP ETFDH AKAP19 ATP11A RAET1G ACAN SNAI1 RBKS GFUS UCN2 MCM10 ANO5 SUCLG2 PTRH1 CHP2 CNTFR PROX1 GRAMD2B VSTM2A SLC39A10 CCNF SQLE CLDN1 EPOP PPP2R3A JAG2 HTR4 CMBL EIF5A2 UGP2 MOCS1 SCUBE1 BICD1 RPL10L AZGP1 TMEM220 RBM47 CLCN1 MYC SLC10A2 PRKG2 LY6G6C TRIP13 DTL TNFRSF11B CENPE NR5A2 MET LIF SERPINB5 CCNO KAT2A TTYH3 CCL13 SLC38A4 TINAG CA2 SLC7A5 AMPD1 GFRA2 SYTL1 DPEP1 CLDN16 TNFRSF17 TTC9 CHPF DMRTA1 OTOP3 SLC6A6 SPNS2 FGG MACC1 FUT1 ADH1A DDIAS COXFA4L3 TMT1A SPINDOC CNN2 DUSP4 TMIGD1 MYO1A MFSD12 IFITM3 EXO1 GTSE1 GPR19 RHPN1 SRPX2 F12 MRGBP APPL2 RAB30 SEC14L2 QTGAL PAPSS2 SOX4 SPATA12 CEACAM1 LRRC19 MTBP DBNDD1 STX1A ACAA2 FCN3 SLC39A5 PBLD RPGRIP1L LYAR ERCC6L MDFI PLEKHN1 GRIN2D HTR1D SPNS3 MT1F SH2D7 RIBC2 TCF7 DIAPH3 ZMYND19 TINCR FMO4 PEX11A RHBDF2 ZSWIM4 BMP4 CES3 PDE6A FABP2 ECT2 BMP3 KCNJ14 FBXO41 ALKAL2 NOP56 POLQ ADAMDEC1 SLC26A3 CIBAR1 MSX1 TDP2 RECQL4 PAQR4 TRIM29 EPB41L3 EPB41L4B GTF2IRD1 AJUBA TFR2 UGT1A9 MSI2 KIF18B PMAIP1 AHCYL2 SALL4 BMAL2 PRR7 PMCH SRCIN1 ASPA CCDC74A ANXA9 AUNIP LPCAT3 XRCC2 SOX9 CFAP73 TEAD4 MORC4 CHAF1B FAM241B CELSR1 PAQR5 TICRR ANKRD13B FASN S100A11 SPTBN2 SLC9A7 HMGCS2 FLVCR2 HTR3E FOXD4 FAM135B AP1S3 CDC6 SLC52A1 SHCBP1 MOBP CBX2 PGM1 SPMIP4 CBFB NUDCD1 TRHDE CIPC MATN2 GRHL1 NT5DC2 HIGD1A STRIP2 CBX8 WDR62 OVGP1 RIPK2 E2F1 EME1 NUP62CL TLCD3A SLC25A29 NME1 CSE1L HRCT1 SPHK1 CMTM8 PLCE1 DNAI4 DSCC1 CDCA4 SLCO4A1 TMPRSS3 NECTIN4 SLC23A3 CDH3 FSCN1 ANXA3 TOMM34 PADI2 SPPL2A TMEM132A TUBAL3 SLC51B TSPAN7 S100P MSX2 CCNE1 SMIM14 CNTN4 SMOX ADTRP WNT3 HELLS ZC3HAV1L CLCN2 NFE2L3 HPGDS CBX4 SGO1 SYT10 ENTPD5 KIAA1549 DHRS11 PDX1 SEMA6D JCHAIN FOXQ1 GBA3 UGDH RHEBL1 PDCD4 HILPDA

Column: 12885_2020_6784_MOESM1_ESM.xlsx-Table_5-_rSVM-RFE-Unnamed_4
Genes (357): TRIP13 APPL2 PXMP2 GLTP ANO5 RERGL ENC1 RPS6KL1 MACC1 ADAMTS12 UBE2S FEV SNTB1 NDRG2 RAD54B SLCO4A1 PACC1 SCML1 PGA3 IL6R IGSF9 RNF183 FUCA1 IFT56 TCF7 KIF4B MAPK15 MYBL2 FUT1 GNG4 MAPK10 PLK1 ALPI E2F1 ZSWIM4 SCG3 AUNIP SLC39A10 PLCD3 PIANP SLC25A34 LMTK3 KCNH4 SLAMF7 PLCL2 RGS16 TEDC2 LRRC19 CITED2 PITX2 CMSS1 SLC17A7 ROBO2 VSIG2 MFSD2B CA12 CACNA1D TMEM97 LCN12 DNAJC28 TRPV4 SNAI1 TMEM100 NOX4 DSCC1 GLP2R CWH43 TUBB3 CLEC3B MUSK CIBAR1 GTF2IRD1 ADH1B PERM1 AURKA PHLDA1 MFSD12 INHBA TNFRSF17 E2F5 HAGHL C1orf115 RRP9 TRPV3 CSE1L MUSTN1 TTI1 RPP40 CEMIP EIF4E3 HIGD1A NR5A2 AJUBA HHLA2 ULBP3 OSBPL1A TTYH3 LRRC8E RCN1 SERPIND1 EFHC2 CENPI ACTL10 IL23A ETV4 ASCL2 SLC17A8 HPGD CFAP92 ABHD3 ZMYND19 RUVBL1 SLC51B NKD1 VSTM2A ACADS EVA1A FOSL1 CDC14A LPAR1 FAM180B CYP2D7 BMAL2 HSF4 AHCYL2 DDIAS WDR4 SMPDL3A GABRE KIAA1549 UHRF1 GLIPR2 PKMYT1 GALNT6 HOXD1 DCUN1D5 THEMIS MSH5 HOMER1 PDZD7 DIO2 WSCD1 ETHE1 ACSL6 KLK15 EPOP RXRG JAG2 NKRF GRIK1 RAE1 NLGN1 CHTF18 PPP2R3B SCARA5 PTX3 NEBL PLSCR4 GPER1 VEGFA JCHAIN MAB21L1 PALD1 PDCD2L HSPH1 CBX4 GOLT1A METTL1 SPPL2A HSD17B2 IL1R2 CGREF1 CADM3 SLC5A6 CLDN1 NFE2L3 TNS4 TMEM236 THRB CD27 AHCY SULT1A2 IL16 RPGRIP1L GUCA2A PIERCE1 TMEM132A BCAS1 SOX4 OSBPL3 MFAP2 CA2 TOMM34 SOX9 RCSD1 MTHFD1L KRT80 RAD54L SAPCD2 PINK1 MROH6 ANPEP UBE2C CDCA7 QTGAL FABP2 ECT2 NUF2 ECE2 TRAP1 COL27A1 HGH1 FAM156A TRPM6 RIOK3 CATSPERQ SGCG ETFDH FAS PRR7 ACTR3B C1orf210 ANXA9 ORC6 SYNE3 ATP11A IFITM1 BRCA2 SLC35E4 MRGBP TAFA2 ADH1C GPR18 PGCKA1 ADH1A PLEKHN1 CEP72 SLC7A5 RNASEH2A KIF26B NKPD1 TGIF2 GPR3 SLC6A20 NXPE4 CDH3 PSPH BYSL HTR1D WT1 DKC1 PKIB DHX34 TSPAN7 PRDX6 IQGAP3 POP1 CDKN2B RECQL4 DUSP14 MYC JADE3 GIMAP6 MTM1 CA4 RELL1 TEAD4 XRCC2 ASPA FBXO41 DPEP1 LY9 SEC14L5 GRB7 RNF43 SLC7A11 LGALS4 DNAI4 SMOX COL1A1 PRKACB SLC26A3 CP PAQR4 SCGN ZC3HAV1L S100A11 NELFCD MAL CBX8 ATAD2 PPAT GRIN2D CCDC86 STMN2 ZBTB7C LGR5 BCAR3 PYCR1 GNB1L SEC14L2 RUMY1 PMCH CCN4 KAT2A CHPF ZNRF3 ADAT2 ABI3BP PRELID3A TNFSF9 ST6GALNAC6 RIPK2 NAP1L2 PMEPA1 EDNRA MLXIPL PLPP1 DNAAF11 ENDOD1 CFAP251 FAM53A TRIB3 ERCC6L PDCD4 RUBCNL TMEM72 MET C1QTNF2 MDFI TMIGD1 PODNL1 BEST2 TOP1MT CCND1 GNG7 EDN3 SLC4A4 GIMAP7 FANCB SEMA3E BMP7 AKAP19 ANKRD13B FABP6 DHRS11 PRR19 CPM RNF112 C5orf34 HILPDA GUCA2B PRKAR2B SCN3A PMAIP1 PUS7 ANLN

Column: 12885_2020_6784_MOESM1_ESM.xlsx-Table_11-_RBPs-List_of_differetially_regulated_RBPs_identified_in_LSCC_and_RSCC
Genes (18): EIF2S2 DHX34 SMN1 NUFIP1 EXOSC5 CTU1 RBM24 PABPC5 EIF3C RAE1 DNMT3B RPS21 RPP40 TENT5A RPL18A RRS1 AFF2 TDRD10

Column: 12885_2020_6784_MOESM1_ESM.xlsx-Table_11-_RBPs-Unnamed_1
Genes (43): RRP9 PABPC3 POP1 KHDRBS2 PDCD4 RNASE10 RBPMS2 AFF3 ELAVL3 RRP12 RUVBL1 BYSL IGF2BP3 CPEB1 PABPC1L MEX3A RNASEH2A ZC3HAV1L RBM20 RPL21 GTF3A ELAVL4 ADAT2 RPL39 NXF2 RPL7 PIWIL1 NOVA1 METTL1 NANOS3 AZGP1 EIF4E3 BOP1 PPARGC1A CPEB3 PUS7 WDR4 RPL36A MAT1A RIOK3 PUS1 TLR3 NME1

Column: 12885_2020_6784_MOESM1_ESM.xlsx-Table_11-_RBPs-Unnamed_2
Genes (28): NOP56 EXO1 RPL9 PAICS NPM2 RPL10L NXF3 NOP2 NOP16 RALYL NPM3 PTRH1 RANBP17 TLR7 RNASEL ACAT1 MRPL17 RPL22L1 AEN TERT EIF5A2 CCDC86 TRIM71 ACAA2 DAZ1 ZNF239 NOP58 TST
